Paper: PMC11392956
Gene lists read by software from the paper's tables and supplementary files (Rummagene). Names were converted to human gene symbols, whatever the organism studied; row order is not kept.

Column: 44321_2024_Article_111.nxml--Antibody
Genes (7): AIF1, GFAP, MT-CO1, NDUFB8, NDUFS3, SDHA, UQCRC1

Column: 44321_2024_111_MOESM1_ESM.pdf-3-NDUFSB8
Genes (5): CYP27A1, MT-CO1, NDUFS3, SDHA, UQCRC1

Column: 44321_2024_111_MOESM1_ESM.pdf-4-Unnamed_1
Genes (5): CYP27A1, MT-CO1, NDUFB8, SDHA, UQCRC1
